Gene lists read by software from the paper's tables and supplementary files (Rummagene). Names were converted to human gene symbols, whatever the organism studied; row order is not kept.

Genes (114): ABCC4 AFAP1 AKR7L ALOX12 ANKRD13B ARHGEF26 ATP1B1 AWAT1 AZGP1 AZIN2 B4GALNT4 BCL2A1 BMX C6orf163 CACNA1H CAPN8 CCNJL CD1A CD1C CDC45 CELF6 CEMP1 CENPK CEP131 CFAP263 CFAP43 CHRNA2 CLIP2 CNNM1 CNTFR COCH COLQ CRADD CXCL9 CYP3A7 DCST1 DHDH DIDO1 DIO1 DMRTC1B DNAH9 DNAJC22 EDA EDAR EDNRA EME1 EP400 EPX ERCC6L FAXC FBXO43 FOLH1 GCM1 GDAP1L1 GPR156 GPRASP2 GRIA4 GTF2A1L GYG2 HIVEP3 HROB HSF2BP KCNG3 KCNQ5 KIAA1549L LAT LECT2 LTB4R2 LYPD6 MDGA2 MFAP2 MGRN1 MPPED1 NPPA NT5M NUF2 OCA2 OIT3 PACRG PAK4 PCDH11X PDZK1 PON1 PPFIA4 PRR22 RAD51D REELD1 RHEBL1 RNF157 RPH3AL SCN4B SERPINA10 SGO1 SLC27A6 SLC45A2 SLC5A1 SLC5A9 SLC9A5 SLFN12L SMIM8 SPATA2 ST6GAL2 STIL TDRD1 TEX13B TGIF2 TMCC2 TMEM8B TRIM45 TRIM67 TSPOAP1 TTYH2 UNC80 ZNF114
Column: pone.5326b2ea-4388-4d50-8b86-407a3c5250e4.s003.docx-0-Table_S3_Candidate_biomarkers_for_LESCs_sorted_alphabetically_based_on_gene_symbola
Caption: Click here for additional data file

Genes (114): ABCC4 AFAP1 AKR7L ALOX12 ANKRD13B ARHGEF26 ATP1B1 AWAT1 AZGP1 B4GALNT4 BAHCC1 BCL2A1 BMX C6orf163 CACNA1H CAPN8 CCNJL CD1A CD1C CDC45 CELF6 CEMP1 CENPK CFAP263 CFAP43 CHRNA2 CLIP2 CNNM1 CNTFR COCH COLQ CRADD CXCL9 DCST1 DHDH DIDO1 DIO1 DMRTC1B DNAH9 DNAJC22 EDA EDAR EDNRA EME1 EP400 EPX ERCC6L FAXC FBXO43 FOLH1 GCM1 GDAP1L1 GPR156 GPRASP2 GRIA4 GTF2A1L GYG2 HIVEP3 HROB HSF2BP IQCJ-SCHIP1 KCNG3 KCNQ5 KIAA1549L LAT LECT2 LTB4R2 LYPD6 MDGA2 MFAP2 MGRN1 MPPED1 NBL1 NPPA NT5M NUF2 OCA2 OIT3 PACRG PAK4 PCDH11X PDZK1 PON1 PPFIA4 PRR22 RAD51D RHEBL1 RNF157 RPH3AL SCN4B SERPINA10 SGO1 SLC27A6 SLC45A2 SLC5A1 SLC5A9 SLC9A5 SLFN12L SMIM8 SPATA2 ST6GAL2 STIL TDRD1 TEX13B TGIF2 TMCC2 TMEM8B TRIM45 TRIM67 TSPOAP1 TTYH2 UNC80 ZNF114 ZNF2
Column: pone.5326b2ea-4388-4d50-8b86-407a3c5250e4.s003.docx-0-Table_S3_Candidate_biomarkers_for_LESCs_sorted_alphabetically_based_on_gene_symbola_1
Caption: Click here for additional data file

Genes (76): AFF3 ALDOB ANO5 ARHGAP22 ARL13B ASB14 ATP10A BTBD6 C19orf47 C4orf17 CALHM6 CASR CD101 CD274 CNTN5 COL24A1 COLEC10 CTNNA3 DAZ2 DGAT2 DPP6 EVI2A FAM110A FHDC1 FLYWCH2 GABRB2 GAL3ST4 GCNT1 GRID2 HMGCS2 KCNH1 L3MBTL3 LAT2 LRIT3 MCF2 MEIS3 MSI1 MUC19 NAT1 NCK2 NEXMIF NR2E1 NSG2 NUDT13 P2RX7 PDE9A PKNOX2 PNMT PPP1R36 PRKCZ PRKG2 PROX2 REXO4 SCAMP5 SH3BGR SLC13A3 SLC26A7 SLC67A1 SPEF1 STOX1 TMCO5A TMEM229B TMPRSS9 TNNI1 TPRN TULP1 UGT2A1 UGT2B7 UNC13C UNKL USP17L13 WSCD2 ZGLP1 ZMYND12 ZNF154 ZNF365
Column: pone.5326b2ea-4388-4d50-8b86-407a3c5250e4.s004.docx-0-Table_S4_Candidate_biomarkers_for_differentiated_LECs_sorted_alphabetically_based_on_gene_symbola
Caption: Click here for additional data file

Genes (75): AFF3 ALDOB ANO5 ARHGAP22 ARL13B ASB14 ATP10A BTBD6 C19orf47 C4orf17 CALHM6 CASR CCDC163 CD101 CD274 CNTN5 COL24A1 COLEC10 CTNNA3 DAZ2 DGAT2 DPP6 EVI2A FAM110A FHDC1 FLYWCH2 GABRB2 GAL3ST4 GCNT1 GRID2 HMGCS2 KCNH1 L3MBTL3 LAT2 LRIT3 MCF2 MEIS3 MSI1 MUC19 NAT1 NCK2 NEXMIF NR2E1 NSG2 NUDT13 P2RX7 PDE9A PKNOX2 PNMT PPP1R36 PRKCZ PRKG2 PROX2 REXO4 SCAMP5 SH3BGR SLC13A3 SLC26A7 SLC67A1 SPEF1 STOX1 TMCO5A TMEM229B TMPRSS9 TNNI1 TPRN TULP1 UGT2A1 UGT2B7 UNC13C UNKL WSCD2 ZGLP1 ZMYND12 ZNF365
Column: pone.5326b2ea-4388-4d50-8b86-407a3c5250e4.s004.docx-0-Table_S4_Candidate_biomarkers_for_differentiated_LECs_sorted_alphabetically_based_on_gene_symbola_1
Caption: Click here for additional data file

Paper: PMC3826720
